Paper: PMC5940770 (part 9 of 49)
Gene lists read by software from the paper's tables and supplementary files (Rummagene). Names were converted to human gene symbols, whatever the organism studied; row order is not kept.

Column: 41598_2018_25357_MOESM4_ESM.xlsx-Pathway_database-Unnamed_20
Caption: we queried the induced DE genes in the MSigDB database32. Nine of the top 1**5**  Supplementary table 5
Genes (1289): NHERF4 GNAI3 PIGT CLIP1 PAIP1 CYLC2 ITGA7 TIAM1 CASP2 HS6ST2 SMPD4 CCND1 APOA1 F5 AKR1C1 H2BC12 ECH1 PALB2 ATF6 NOX1 RAPGEF4 SEC11C NPW PRDX3 SLC1A3 PRG3 NUP214 DOLPP1 ECT2 CYP2A7 CYP4F2 GALNT16 F2 FGF23 GTF2B CRKL PRKAR2A GRB14 MDK GP5 CRIPTO COX7B CACNG5 ANAPC5 PYDC1 STRADB GDF5 PSMA8 POLR3F DDC CA12 SOS1 ID1 IFT88 FOXP3 RPS27A NCSTN PPP1R1B MAP3K13 CCL17 CCL15 CCNG1 ERBIN SOD1 ELOB BFAR PCF11 VPS9D1 PTPN11 LAMTOR5 PI4K2A APOE MAP3K1 ADRA1A CDS1 CYP7A1 PIK3CG HSPA9 CSPG4 ARID1A NOD2 FGF3 GLYCTK CDKN2C NAP1L4 CACNA1H HSPA1B RAD23A PARP3 PSMB5 PRKCG TUBB3 PPARGC1A LATS1 GPAA1 ARNT2 LAMA4 SLC16A1 IL3 TRIAP1 EHMT2 BDH2 PPP3CB MBL2 CAPN11 RGS3 ACOX3 CPT1B PPP2R1B OASL TNFSF13 LCK E2F4 KL ALK FMO3 GNG11 GPC5 GOT1 HCST BCAR1 PKLR BPTF CYP2B6 PRKACA SEMA3C ARHGDIB TXNRD1 GNB3 APCS CACNA1B APOA5 C2 DEFB115 CLDN14 SLC6A14 C3 MAP3K5 CYP21A2 TAS2R5 RANBP2 CFD POLE3 JAK3 THBS2 AGGF1 PLA2G5 CDH3 PIK3CA POLR2A JUN CENPC NOTCH4 LIMA1 EGF CYP2C18 DYNLL2 WNT1 MAPKAPK2 EMCN PRKG2 PDIA2 DGKD C8G SH3GL2 SCD IFNA14 TSPYL2 MATR3 AREG TLR2 PYCARD POLE4 MAP2K4 SLC6A19 CDK7 LMNB1 MYO6 MED26 HSD17B4 ARHGAP10 BRD2 IL4R CHRM1 CSN2 SYK DUSP7 NUDT4 CTNS ADORA1 SUDS3 BMX HLA-DQB1 KIFC1 HTR3A CCR1 SHC1 HMOX1 CLCN1 ADM TUBA4B FARP2 SLC25A15 CASP3 GATA2 PCK2 AP3M1 CAMK2A UBE2D3 RNASE8 SYNPO SAT1 UXT BRCA2 MAP4K1 FBXO3 MYH7 FGF14 AGTR2 SMG6 DOCK1 HSD3B7 GRIA1 CDH1 ADRM1 ARF3 CHRNB1 ALOX15B FGF10 GRP ADAT1 GGCX PMF1 MAT1A F2RL2 NR5A2 ABCB7 PDX1 DSE GNG10 SMURF1 PTEN E2F3 MAL PSMB7 LCAT UCN2 GRIN2C OGG1 CACNA1S ATP6V0E1 H2AZ1 HRAS GTPBP6 LMNA FLT3 AP2A1 DCX CTSL CYFIP1 EDEM1 IL10RB DYRK1B GNG12 PER2 DFFB RAD51 FH COL5A2 ACTL6A BRS3 PIGS CCNT1 CEP57 MRE11 CBX1 SMAD3 PGD TEAD2 CDK5R1 MAPK13 DNAJB2 NRG4 ELP4 FUS KPNA2 PRKD3 CCL22 KCNE1 FKBP4 BIRC5 CCL28 PIGF SMARCC2 HDAC1 BCL6 GRID2 ZMYM2 AFAP1L2 BDKRB2 JAK1 CD86 RHOT2 INS INTS3 CRTAM POU2F1 LDLRAP1 NOX4 B4GALT6 HLA-DOB P2RX4 DHX9 PSMA1 ECHS1 OGDHL GFPT1 ADAM18 CIAO3 ATXN2 AKT3 ITPA GHRHR ADAMTS5 CCL8 MLYCD ARPC2 NEUROG3 ATP6V1G3 PLCB2 ASB4 B3GNT5 SHROOM2 PRKACB ATP6V1G2 GDNF RARS1 CDC27 GYG1 TUBB6 CXCR4 STX1B GNG4 ENTPD5 DUSP2 SLC1A2 IL11 PSMA3 NDUFA13 SCP2 APOBEC3G TPM2 CRK TDG DYNC1I1 FAH SLU7 SPTBN4 MLST8 MNAT1 PRKAR2B GSTP1 CDKN1A DEK EDC3 PIWIL2 ICA1 GNAO1 POLD2 PIGB MATN1 CHRNE CD27 OGT MTAP HIBCH PRPF31 CYP8B1 MAPK3 MOV10 GLI2 CHAF1B BRD7 HNF4G STUB1 HLA-DRB4 KCNJ1 PPP2R5E BUB1 CCL1 CCKAR UNC119 COPG2 DBR1 CDC23 TRAF2 GSK3A PSEN2 TLR8 TAF1 B3GALT6 ETFDH PIK3R3 HS6ST1 GNAZ PRKCZ CHRNA4 PCK1 PDE5A ERAP2 COL3A1 EIF2AK3 TRAT1 ANGPTL4 PTPRZ1 PGS1 CPT1A AMBP IL5 CACNB4 MALT1 HSPA8 LNPEP LRRC4C CYP11B2 CLEC3B TMSB4Y ALAS2 MAP2K1 WT1 VPS28 ARSB GSTA4 PFKFB1 LTF ARHGEF10L CTNNA1 CLDN7 PSMD11 CCL27 EDC4 SNRPD2 BBS4 NR1I3 APOC2 NUAK2 H2AC4 SLC22A2 IKBKB DCDC2 E2F1 AIFM3 ATP7B ABCC4 PLG GJB4 SGPL1 PCBP4 NFKBIB THRAP3 PGLYRP2 HDAC5 KPNA6 GALNT2 CAMK4 ARFGEF2 FZD3 ABCG2 CD4 PTGIR PIGK CDK4 SERPINA4 ATG4D SLC27A5 PCDHB11 MAP3K11 CLDN4 ARSL GSN NRSN2 CDK5RAP1 CDH7 DCTN2 ORC5 MVK ORC4 CHRD DBF4 PAM ZNF76 EIF3C DPYSL5 DHRS9 ARPC1B C5AR1 GRB2 CHMP2B CXCR2 GNE ERCC8 SPTB H2AC6 PACSIN3 OPHN1 XRN2 F7 NT5C3A FGF9 EGFR MAPRE1 TUBA3D DOCK5 KRAS AP1M2 IFNA17 KCNA5 RHOT1 SLN SLC22A1 SLC1A6 VCL TAF11 PGAM2 DARS1 CEP164 ANGPTL2 PFN2 GTPBP4 CTNND1 GPX1 CCDC88A SCIN IPO7 POLA1 CETN1 UBR5 IARS2 AKAP12 BIRC2 P2RY11 EXOSC8 XRCC4 RPA1 PPM1L PPP3CC SIK1 SPTBN1 WASF3 GTF2H5 LGALS12 AKR1B10 AQP9 CARD14 RXRA MKKS SMPD1 NUP37 C7 NNT IL31RA NEDD8 CAT ANG SF3A3 CIDEA CNMD POLR2H ATRN RIPPLY1 CMPK1 POLR2B GTF2H1 CAPZA1 UQCRH RPS6KA2 COX15 ASMT POLR2C RPA3 NRL DCP2 NGF SLC26A4 CLN8 SLC17A7 LDLR CHRND CSF2RB IFNA4 EIF2B3 GNG8 NCBP1 SSTR4 COL4A4 APOL3 EIF4B TPI1 EFNA3 TGFB3 COG2 PLA2G2D CTSZ B3GNT8 GNA11 CYP11A1 GLIS1 MTHFD1 HTATSF1 ABCD2 POLR3D IL9 DDX23 PRKDC YARS1 HERPUD1 COX10 GEMIN2 ARSH CENPM RHOA ANXA5 MTCH1 FZR1 SORBS1 PSMB2 DNA2 KPNA5 AKT1S1 SLC28A1 CHP2 PTPN1 BNIP3 KNG1 CDC42SE1 GAS2 LPL UPP2 MAP3K3 FOXO1 CACNG2 SPCS3 MRPS24 ARID1B CKS1B SLC32A1 MRPS18C NPFFR2 IL4 DEDD2 CUL1 LAT ST3GAL2 TLE5 ATP1B2 CACNB1 ARL8B COL9A1 NUP50 CSNK1E PLCE1 MYBL2 TLR3 BTG2 CHST9 LRPPRC PXN CDKN1B TOP2A TSC1 STAG3 ARID5A SNTG1 SDHA BID AFG3L2 CLDN11 KCNJ10 IL2RG NOTCH1 B4GALNT1 CERS4 REN PPP2R2A FGF22 CD84 MOAP1 BRAF MCM7 DSG3 CEP76 FOXO4 BTK AVP SRP68 PAK1 PIAS1 IL22RA1 KCNJ16 IFI16 NEU1 ATP2A3 FXR1 PIGU SLIT2 APOA2 MSTO1 NLK NMUR2 SORBS3 PAIP2B DSP EGFL6 EDA2R STOM CUL5 INHBB CTDP1 IRF1 ABI1 BCAT2 L1CAM DCBLD2 PNKP GCM1 DUSP4 HSPG2 WASL TCF15 MTMR2 COPS5 CAMP CPA2 SNRPD3 PSMB3 CD79A NFE2L1 ADH1C COLEC10 POLR2I UGT2B10 VAMP2 DDB2 FGA CFB APH1B RIT1 PTPN6 CHIT1 CDK1 AVPR1B MAP3K14 ASIC1 VARS2 MYF6 ATP6V1C1 HDAC6 EXT1 DIABLO ATP2A2 ADGRB1 DDX11 RNH1 LUM HYAL2 PPEF2 CNBP GRHPR POLD1 DUOX2 AGFG1 IGFBP3 BTG3 MAPK14 GOSR1 TAF1A INSL4 PPM1G H2AC14 UPF1 GNA13 MAPK8 CLPS ADAM17 BDKRB1 LDHA ATP5MC2 NDUFS1 APTX ECM1 GABRB1 CALM3 MT3 ERCC2 CAMK2D TMED10 ACAT1 ATP2C1 DMXL2 SLC6A18 HVCN1 CAMKK2 ITGB3 APPBP2 UAP1 FOXO3 ARF6 HLA-DQA2 MC4R LILRB4 CHRM2 PDE2A KCNIP2 AKTIP NUP35 NUP62 TNFAIP3 GAPDHS GYS2 CCK CDK5RAP2 RAB3GAP1 YWHAB GALNT4 SERPINC1 PLA2G10 ITPKB NUP205 SOCS2 HES5 AKR1C4 MYH8 RELA GABARAP NUSAP1 DRD5 PICK1 MMP25 PDE1A FURIN PLA2G6 FUT6 ASPH IKBKG CLDN5 NEFM APOA4 FEZ1 TAS2R43 AP3S2 CDKN2D ANAPC2 SSB SPACA3 DNAJC6 G3BP1 CCNA1 MEF2A GLMN GHSR SUV39H1 ATP6V1B1 CILP AOC3 ADRB3 CDKN2A NFAM1 PTK2 WWTR1 NCOR1 CHRNB4 SRSF9 AFF2 MYL9 HLA-DQA1 IFNA1 PRKCB EPGN DOCK2 SLC6A4 BRSK1 SART1 NAGLU ACTR3 IKBKE GLYAT EPHB6 FKBP9 TP53 PPP2R5B CDC42EP2 BMPR1B IL3RA RABIF CYB5R3 RFC4 ZP2 TRAF7 SLC20A2 NCOA3 NUP88 CD36 ROBO1 DDX25 PABPN1 ITGB1BP1 FKBP1A INHBA CDC25B TNNT2 AIF1L CDC20 CARD8 FGFR1 CREB3 BCL10 MRC1 ARCN1 CDC45 PSMB10 GNS GALC GTF2H2 LARS2 CACNG1 FAF1 BRPF3 SLC39A8 SERPING1 AP2S1 ALOX12 ARID5B HEMK1 CACNA2D1 EIF5 ANGPT1 FBXO7 LAYN PRKAG2 APAF1 KCNH1 CETN2 CFTR CAV1 AK5 PSMD8 CRMP1 ERCC4 NUP58 GFI1 PKD2 SLC5A5 RAD17 TOB2 CREBZF PRKAR1A ENTPD4 NUP210 PRKCA POLR2D FGFR2 SSTR5 SLC16A8 EIF3D ESAM PPOX TTK SLC1A1 RPS6 HESX1 MGMT POLR2K PSMB1 TGFBR2 ATP1A3 PGLYRP1 GNG3 EIF4A3 TPD52L1 ZFYVE9 HLA-DRB3 COL23A1 F2R SLC11A2 SNAP25 KPNA4 LEP FPR3 GRM7 HLA-DPB1 CLDN17 RET PPP2R5A DLG4 NR0B1 FGF18 BPY2 ELP3 SLC34A3 FIS1 FCGR2B POP7 GRIA4 LAX1 ECPAS CNGB1 GBA2 ATP1A4 TXNL4A AP2B1 CD8B MTMR4 EGR3 ATP7A LCT ADAM9 CKMT1A RPL18 CD81 ACVR2A FABP2 NRXN3 PSMB4 RBM14 BST2 AURKAIP1 ASNS ENO1 TNNI2 ABCG1 NUMA1 TPM1 SLA2 CYP2C19 PCNA PRPF18 STAT5B ATP2B2 RAD9A EIF2B5 PI4KB HCN2 H2BC9 ATF7IP MCM5 ANGPT2 KATNB1 RALA COL6A1 ATP6V1E1 HLA-DRA FGF13 SIRPG IFNA10 MMP28 PLA2G2A OXA1L PDGFRA HS3ST5 ECD NPY2R DAG1 TOM1 CCL2 BUD31 NLGN1 DLL4 B4GALT7 GZMB CHRNA1 ARHGEF1 ARF5 ATP2B3 APLN KGD4 FADD H2AX ADRA1D H2BC1 DPM3 NME4 FGFR3 IRS4 MBNL1 AURKA CHMP1A MRPL40 AGPAT3 MT-CO1 CACNA1A CLCNKB OR10G7 MED1 SEC31A LGMN GMPS GLS2 CDH13 BCKDHB CLDN1 GEMIN5 FYN NPC1 NELFE SHROOM1 THY1 COL4A3 CD3E CXCL8 GSTA1 ABCD4 CAPN9 CASP7 AKR1C3 F9 NUP188 MGAT4B SOCS1 DEFB106B HSD17B11 GSS EFNB3 DDB1 HRH3 POLR2L TNFSF14 SYTL1 RAF1 SIGIRR NUP107 ARHGEF2 SLC31A2 ATP1B1 CLDN8 RPL12 ARFIP2 EIF4G2 MOGS ARHGEF9 XRCC1 EIF4G1 COX4I1 FGD2 AVPR1A RNF11 CCL25 CASP8 EIF3J SLC35C1 SRF IL12A PDE1B IL7R PAH CTSA EP300 GNGT1 SIRT5 MYH10 PRKAR1B MEX3B MC1R ABCC5 CNTN4 PIK3R1 AP2A2 TLR6 GHRL ASH2L CASP8AP2 MEF2D HMOX2 CCKBR CCNB3 ATP5PO SDC4 GNPAT DHX38 CCNH ATOX1 RARG CDKN2AIP ZFYVE1 RALBP1 DDX6 PRMT8 CALCB ALDH9A1 XAB2 FZD8 BAX ADAMTS13 BABAM2 GPAT4 IL17F NDC80 CDKN3 PDPK1 B4GALT2 CSNK1A1 UGT2A1 PAICS CALML5 CHUK IL12B MAP2K6 KCNJ11 DGAT2 MED23 NLRP12 CIRSR METTL6 PRKCH PLXNB1 KIF13A BCL2 BAK1 RPS10 HSP90AB1 HSD3B1 IL1B CYCS GNG7 ADRB1 KCND2 IFNL1 GTF2F2 RPL23 SAA1 CARS1 HADHB GLI1 GLDC METTL1 CD1D ZNF675 ARPP19 MAPKAP1 AKT1 PCDHB5 CALM2 HMGA1 ELOVL3 RDX CYLC1 ACAD11 FIGNL1 NUP42 RAB3A PRPS1L1 SUGT1 PRKCQ RHO ADIPOR1 IRAK1 MYH9 SLC3A1 MSH2 KCNH4 CA1 CACNB3 BATF UBE2V2 ARHGAP35 RUVBL2 TYMS IRAK2 NR5A1 NCK2 SOCS5 FYRD1 CRIP1 IMPA1 MAP3K7 HCLS1 CRADD AKAP9 DPM1 KNTC1 BUB1B SFTPD EXO1 PIK3AP1 HNRNPC COL22A1 DHRS2 UCK1 AMPH ARHGAP25

Column: 41598_2018_25357_MOESM4_ESM.xlsx-Pathway_database-Unnamed_21
Caption: we queried the induced DE genes in the MSigDB database32. Nine of the top 1**5**  Supplementary table 5
Genes (1263): IL6 EIF4A3 RHOB ENTPD6 PLA2G15 ATP6V1B1 RPA2 SNRPD3 P4HB CREB3L1 DCTN1 ACVR2B H2AZ1 PPP3CC GEMIN2 CALR GSTA5 DES CFL1 PLA2G2D ERCC3 PIGG CCL16 EIF4A1 PSMB8 DPM1 IL2RG GNGT2 CLCN3 SLC6A20 AVPR1A CD44 TRA AMIGO2 ATF4 BUB1B C9 ERH ADIPOR2 YWHAB MAP2K6 CCR2 IKBKG KAT6A CDH8 CFD RIPPLY2 MAP3K12 ARFGAP1 POLE4 H2BC5 IFNA16 ASB5 ATP5MC2 MYO9B RFC5 EHF DHX8 RP1 HTR3B SHROOM2 PLA2G6 LIG1 BTG2 PCNT BUD31 BCS1L MRPL19 CYP24A1 NR5A1 ACADM CLASP1 NME2 HCN3 MED12 CD40 LDLRAP1 BORCS8-MEF2B AP2A2 STAT1 DNAJB4 USP9X GGH COMP TPM1 FZD4 PRPS2 PPP2R3B ATP6V1H CETN2 H2BC9 GNA14 HDAC7 HRH1 RAD9A TDP1 RETSAT NCBP1 PAFAH1B1 SNRPE RASGRP1 MED27 MYH11 PML DUOX2 PPP2CA MAP2K1 CPT2 MAT2A PDIA3 ATP6V1G3 HDAC6 NNMT CD3G DNASE2 PTGDS ABCF2 BLZF1 GLI2 SNAPC1 SPI1 DNM2 AOX1 PIK3CD RENBP FBXW2 GABARAPL1 HSD3B2 HTATIP2 NTNG1 EHHADH INTS4 MRE11 DNAJC6 STAT4 COX11 CHMP1A ABL1 SCIN IRF3 ABCB8 FADD MAFA PIK3R5 NDUFS4 GATA4 HFE SPTBN1 TLN1 ELOVL4 RAD23B PI4K2B HBS1L ALOX15B SYT1 SLC6A5 TRAF6 TP73 ANGPT2 NCSTN AGPAT4 NUP214 MTMR6 ATP2B1 UGT2B11 HSD17B3 KLK8 TAF12 COL5A3 ACTL6B FYN IL5 FURIN TRPC4 SIRT2 LIPE SCD5 SYTL2 MADD IL12A POLR1G XRCC5 IL3 FGFR4 NUP205 RBM8A NCAN ARCN1 FGF23 SLC34A3 GLIS3 PKP1 XPC MAPT AKR1D1 FLNA FEZ2 PTEN PSMA4 SLC40A1 HRAS BCL2 CDKN1A HAGH SHC3 ENOX2 POLR2C HNRNPF SLC67A1 DPAGT1 ALK CEP290 RNF11 MGP ABCC6 GTF3C4 MPL GNGT1 CCDC88A POLR2D OTUD7B CDKN2A API5 CAMK2B E2F1 BRCA1 DSP ALOX12B LY86 C1QA PGK1 P2RX7 ACER1 ZDHHC21 GNAL RPL13 H2BC3 WASF1 DCTN2 PYDC1 SGSH BATF3 TNK2 DEFB107A MSLN PTK2 ARF6 BRAP KATNBL1 PKNOX1 LIMA1 TGFB1 SLC32A1 ADRA2A HEXA H2AC4 ST3GAL3 CACNA1C PLOD1 ENDOG AKR1C1 SMG7 GRIN2D CKAP5 ALS2 ELK1 GCM2 SERPINH1 CCL28 ATP5IF1 GOT1 KPNA6 PRKD1 GMNN CLDN10 CHSY1 FBXO7 FGFR1 RTN1 AGPAT5 ITGA1 CACNA1I SLC34A1 ATP1A4 CNP SDHB BACE1 HELLS TLR4 GLUD1 EIF3D MEF2C TP53 AQP9 CCND2 ARAP1 CAPZA2 PC ATXN3 CPT1C ADAMTS9 GNAT1 C8A ALB E2F2 AP4B1 HSPB1 LYPLA1 RUNX1 BMAL1 SRC ACP6 TAF1L ART1 DHRS9 GRIA2 PPP2R5D SHROOM1 CLCN2 GDF9 AMOTL1 PRKCQ TFPI BTG3 GPX1 INHA YWHAH CMKLR1 CCL18 DHFR HLA-DQB1 PPP2R5C EIF3E EGLN2 CCNA1 LPL GBA3 PSME1 EMD EIF4E FOXO4 LDHAL6A TONSL COL4A5 CDC25A CASP10 PIGC IL4R CRKL GABRB2 PFKL CALML6 HAO1 PSMB6 COL4A2 ARF4 NPTN ICOSLG CDC42 KCNA6 HYAL4 ID2 E2F5 ARHGDIB PLK1 CSF3 PLBD1 FLT4 AHSG IRF2 COL6A2 GRK5 IL31RA GLMN EIF4G2 LCP2 RB1 RELA CASP8 ONECUT1 PCNA APBA1 MYL1 CREBBP ARHGEF11 SRP72 RAD51B STX2 ROBO2 UBE2C NUP85 NCAPH IL20 ATP1A1 IGFBP1 GTPBP4 CAMK2G LDHA CPT1A MYD88 CYP11B2 GOSR2 CD24 GRIN1 GOT2 RAC1 HNMT CAMK4 NT5E B3GAT1 KPNA5 TAX1BP1 PAPSS1 STX1A GFPT2 BDKRB2 GPC6 CDC42EP4 IFNA2 RICTOR ERBB3 LIMK1 COL4A1 GNG12 SMAD4 SMARCD3 CCR10 MDM2 KCNJ1 PRG3 BCL10 MRPL41 BAD ADPRH PIK3CG CALM3 APOM DARS1 CYP7B1 RAD51 ZW10 KIF11 POLR2K TRPC3 SDHA LGALS3 C5 PGLYRP2 XPA NRP1 CHM NDUFA2 FGD3 HMOX2 PIGA ARHGEF2 GEMIN6 PIGU DBNL CCL26 ARHGEF10L NPHP3 IL12RB1 MAP3K1 NUP50 ADORA2A CCNG2 MAPK1 APOA4 DCC COX18 GNG5 KCNE2 ICA1 TAF6L POLD1 SPCS1 ARSF DNAJB6 ADRA1B TUBB4A OGDH FBXW7 EFNA4 NHEJ1 SPON2 PPM1B PIK3CA PPOX CDX2 ATP2A3 CYCS BIRC2 TENT4A ARHGDIG POLR2L LHB MNAT1 CRK GNB4 KIFC3 CNTN6 ATP5PB HK1 UBP1 CHEK2 SMURF2 CEP63 ORC5 SOCS5 CALM1 FCMR B9D2 EXOSC2 EIF4B ARHGAP35 H2AC7 SHC1 ATP6AP2 NFATC1 MMAB HSD17B14 PSMD12 DGKE HGFAC CDX1 PSMB1 HSPA2 ARID1B CHRM5 PCSK9 UPF2 CYP2C18 CCKBR ERN2 DOLPP1 GNG13 ATM FGF11 YJU2B ARFIP1 THBS4 ALDH18A1 CRAT TXNL4A FOXO3 CASP3 UBA52 NHERF4 PTPN11 SSTR5 ITGB1BP1 ORC6 FLI1 IFNA14 CCT8L2 DUSP6 IL18 PPARA PIK3R1 RYR2 RAF1 PPARD TOMM22 MSH4 SMARCD1 IRAK2 FGF19 SFSWAP COX8A NDST1 FZD9 IFNA5 BARD1 H2BC13 AKT1 XYLT1 SLC20A1 APAF1 MCM8 TTF2 AMIGO1 HDAC2 PAPOLA MAP3K7 CACNA1A CREG1 INHBB GRM1 CLDN12 NEURL1 CYP2B6 CTSB EIF2AK4 CCNT1 ALDH7A1 F7 MEF2A BMX DKC1 MAP2K4 PRPS1 STRADA FGF4 RHOT2 ITLN1 TPM3 SLC1A4 COMMD7 AZU1 BTRC CLDN5 HCFC2 CDCA5 SRCIN1 CBX4 PCK2 ABI2 PI4K2A HDGF TXNDC5 SNAP23 DOHH KCNA1 DUSP8 IDE IPCEF1 PSMB2 C1QBP MCM3 PSMA1 SLC25A22 MGAM SPN FGF3 MT-ATP6 EPGN PSMB10 NUP133 SOD2 CD1D PRKAR1B NUP37 ELMO1 CASP9 ARHGEF3 BFAR KCND3 RPS6KB1 NPLOC4 CXCL8 F8 LST1 DGKA RALBP1 DDB1 ERAP1 TSPO ARID5B GLA KPNA1 B3GNT2 APOBEC3F SLC35D1 CALML5 PCDHB13 CIDEA SCP2 MGST1 HLA-DQA1 IFNA10 PPP2R5B GNMT ANKH ABCG2 GYG2 GALNT15 PLCB3 DUSP2 GRIP2 AP2M1 CHRNA5 MRPS21 MSR1 AVPR2 TUBA4A CDK6 SLC39A2 CERS5 F2R CD93 MYH13 SLC25A17 PRKCB BIRC3 CACNG3 MRPS28 LAMB1 RIT2 PPM1M BCKDK ATP7B ANAPC7 IL4 AKT2 AP1S1 MAP2K7 ADAMTS1 DAXX AKAP4 MCM6 TRAF7 SUPT4H1 SLC16A3 TNNI3 TNFRSF1A CD247 CARS1 NPM1 RPS6 SNAPIN SLC36A1 BLM MT-CO2 GRM8 GSTM3 NPY CHRNE LEF1 GALNT3 SYCP1 RGS4 ANGPT4 SUV39H2 CLDN18 CCL2 CDKN1B POLG PSMB4 GRB2 CITED2 MS4A2 NUP43 ARPC2 HS6ST3 NAT1 ARHGEF1 MINPP1 BYSL GPAA1 RPL13A CCDC88C C3AR1 ARHGAP26 PAIP2 DNER BAAT NSDHL CKMT1B LIPC ADAMTS4 NME5 MET UMPS YRDC CRTAM ALAD SOS1 BCKDHA AMBP SFN PRKACG NUP98 VAV1 MTERF1 MYBPC3 LRPAP1 ATG7 MOAP1 JUN POLR2B ARPC3 SYNPO ERCC5 GTF2H2 ATP5MC3 HUWE1 NR2C2AP NLRC4 AGER PLA2G2E BRDT MAD2L1 EGFR CYP4F3 CAPN3 SMC1A DZIP3 PKD2 IL12B CSNK1A1L SETX UBR5 COX5A SELENOI HRH4 BAX MBIP DOCK4 BCR ANGPTL3 VPS36 KIF13A FOS POLR2E TPD52L1 PDE3A UBR3 IPO8 RPL18A STIM1 GRK1 JAK2 AGGF1 CDC23 RNF139 GNG4 ARFGAP3 MYC CYP2C19 BTG4 PRKACB CAV2 GCLC CYP11A1 CDC42EP2 CEBPG HSD17B6 MBTPS2 MGMT POLR3E DEFB116 SLC3A2 CCKAR UGT2A3 CENPN GALR1 SYNJ1 ITCH C5AR1 MDFI CETN3 CCNO PLA2G4A HLA-DPA1 H2AC6 PSMB5 AP2B1 PRMT1 CDH4 NQO1 APOC1 IL22RA2 CHEK1 UST EP300 CDC6 ATP1B3 RAB5A AFF2 HDAC4 YAP1 CLDN9 SMAD3 DTX1 NDUFA13 CLDN6 RBM14 KPNB1 ARID4A GSTA2 TENM1 MSH3 RHOA MPDU1 CSGALNACT1 NRAS DPM2 LHX6 ARNT2 AHR ARSI DOCK6 CYP17A1 CEP192 ALG1 SLC9A2 WASL ACTN1 GTF2F1 CA2 SPACA3 MYO6 ABCC5 POLD3 BAP1 SLC22A11 CD79B PDE6A GZMA ALDOA DDX17 HNRNPA0 CDK7 EMCN AK7 SLC6A19 MALT1 LTBP2 EIF2B4 KRT19 DDI2 H2BC1 DIS3 CDKN2C ANAPC4 PTK2B CDC26 B4GALNT2 CACNG2 RIPK1 NKX2-2 ATP6V1B2 CHST1 CTSE ATP6V1E2 RPS27A NPC1L1 COL4A3 NF1 EDF1 IGFBP3 POLR3A MGAT4C HOOK3 FGF16 ADAM2 MYCN PEX13 GSK3B GEMIN5 MYH9 GHRL NCOA6 MATN3 F2RL3 ADH4 CELF1 PRKAR2B BUB1 MTHFR ECHS1 C4A AMD1 EDA PRKAG3 DERL2 CACNA1D GCK WRNIP1 CDK5RAP3 TACR1 OGN GIPR CACNA2D2 TAB1 SMPD2 PGLS TPD52 NCBP2 CBY1 PRKCA TAF1B PRPF8 JMY DUSP22 NSL1 HGS ATP6V1C2 CCND1 CACNG1 SOCS3 CACNA2D1 FGD1 SYNE1 JUNB RPS6KA5 BCOR RPS6KA1 ACVR1 RXRA CHRNA7 PTPRC PLEKHF2 CDK10 POLR3GL RANBP3 HLA-DQA2 MUSK CLDN15 RAD50 ATP2B3 CHRNB2 SAT1 CTPS1 IL9 PURA NUP93 PIK3CB IP6K1 MC4R MALL F11R CCL3 VPS4B ING4 PSMA2 CDK1 DLG1 PCDHB6 HLA-DRB1 SLC25A10 NFAM1 ABCD3 THY1 SERPINA5 CA11 NUP42 DST ARHGAP27 ADRB2 IRAK4 TAS2R16 GNPDA1 CTNNB1 MED24 ANXA1 PIWIL3 CSF2 CUBN AKTIP JAK3 BET1 SNAP29 VEGFD CENPH ZFYVE16 CCL4 ARFIP2 CPS1 CAV1 TCF21 CAPS CRIP2 GSPT1 COL24A1 SH3KBP1 EGF IL3RA AQP4 GLG1 NOX4 SLC1A2 KCNIP2 ATP2C1 COL4A4 HSP90AA1 ERCC2 HEY1 SOCS1 ARSL GNAQ EBI3 SLC2A2 FAF1 EMP1 BNIP3 SLC4A11 CYP2C8 CARTPT HLA-DRB5 MAP3K20 CXCL12 CD99 FGFR2 CTSV PIF1 ARPC1A RNASEH1 ATP1B2 LCT FUT7 ATP1B1 GJB5 GSN ERN1 DCTN4 CACNB3 GTF2E1 HLA-A FGFR3 SMARCA5 DHX38 LPCAT1 EXOSC9 MYL11 NEU2 PIGT MAP1S GNAI1 PAK2 NCR1 RIMS1 CYB5R4 GBA2 KLC1 TAP1 GAB1 UCK2 GALNT5 WARS2 HLA-DRA SSB GP9 PLA2G2C TRNT1 PROC AGPS AKAP13 ZNF675 BCL2A1 KIF1B FGB AGO1 CHRNA10 DMD BRD8 ASIC3 B4GALT7 GUCY2D ALMS1 NUP54 RPL23A ITSN2 RPS6KA3 KARS1 SP1 ELP4 PRKAR2A VCP SMARCE1 GNG3 MTOR CACNA1S MSH2 RALB BIRC5 CLDN8 LCK SRF MAP3K14 IFNL1 SMS MTR GNG8 DHX15 CCL11 CACNB2 POLD2 HCLS1 OR10G8 DCT MAP3K2 FASLG APPBP2 NR2E3 KRAS FXYD1 COL23A1 HSPD1 DHPS SLC22A3 LMNB2 MOB1B APOA5 GCDH KLF10 PDE1B AP3S2 IL5RA PDE1C APC AVP HS3ST6 SLC2A4 CKLF MAPK14 IMPA2 SNTG2 ADCY10 MYF5 TMED2 MAP2K2 IL9R SLC5A7 CDC25C GNA12 KCNJ11 COPZ1 CHMP3 CHRM1 CDKN2D SLC1A3 B4GALT3 NOTCH2 PCTP RHOH MAPK3 PSMB3 ERBB2 EDC4 FECH TMSB4Y KCNJ2 OGT LAYN PARP4 PIGO PARN IL2 TEAD3 FXYD2 TGFBR1 IGF1 COL9A2 STAT5A CDC123 EIF4A2 CCT6B SLC30A5 FEN1 SLC28A2 E2F6 PPARGC1B PYCARD ERBIN BRSK1 GNA11 MAPKAPK5 ECT2 CPOX POLR2J MMP3

Column: 41598_2018_25357_MOESM4_ESM.xlsx-Pathway_database-Unnamed_22
Caption: we queried the induced DE genes in the MSigDB database32. Nine of the top 1**5**  Supplementary table 5
Genes (1240): MAPK3 CYBA CSRP1 MBL2 GTF2H1 RASGRF1 LAMB1 ADRA2B BNIP3 AVPR1B IFNA17 CRK SLC27A2 EHHADH ATP7A HAGHL SLC1A5 MAP2K2 GTF2A1 LGMN GEMIN4 F9 MGAT5 RINT1 GJB6 MMP7 C5AR1 EIF4E1B ATP6V1H BRS3 RAB14 CDKN2A RRN3 CCL2 CCNT2 CTDNEP1 ORC1 SPRY1 RNPS1 FXYD3 KCNJ1 PDIA2 LNPEP SFTPD SLC36A2 CHST11 EDC3 GEMIN7 ATXN7 GZMA CYCS POM121 EGFR PPOX PRC1 BNC1 CLDN9 UPF2 CAMP HSD17B6 TMED5 RPA1 MRPS35 RPS6KA2 DUSP6 RALBP1 POLB HSD3B1 FBXL4 ATG7 ARSG CLCF1 IL7R LYZ PCYT1B GALR2 CD5 PCNA ENO1 CAMK2A NUP35 SLC20A2 NUP153 FGF5 POLR3F NKX6-1 BMP4 DLG3 TONSL IL10 IFNA14 PLA2G2D CDK1 ERCC8 ACVRL1 ECM2 PDCD6 NUP210 NFKB1 CDH5 FEN1 NPC2 PMVK FPR1 PRKX RANBP9 AGTR2 SLC25A10 SLC35D2 FNTA ATP1B2 XPC EIF4B GSTM1 APBB1IP NUP62 YWHAH PSMD14 G3BP1 PRPF6 JUN SLC25A12 NF1 ASPH F13A1 STAT1 B3GAT2 CDC42BPA GAP43 CD2AP RPL13 COL24A1 NUP54 TRADD PDLIM7 IRAK1 POLR3B UCHL5 GABARAPL1 BUB1B CCNA2 RPS11 UPB1 GDNF IRF7 AKAP9 ABCC8 TRB TBX3 HDAC5 GNAT2 KMT2A ARHGEF17 SPHK1 MAP3K11 LRP2 CIRSR MED26 LARS1 CXADR NR2E1 ATP2B1 MAPRE1 CCDC88A OR10G9 BCL10 CACNA2D1 PCDHB9 MGST2 NCK1 ALAS1 CLDN19 UGT2B15 DUSP3 ATG3 IL27 BRSK1 SRCAP SUPT5H HBB BRAF HIPK2 CAMK2D MPO YBX3 EYA2 EIF4EBP1 AHSG NOX5 NEU3 PRKN MED13 CHSY3 H2BC11 ABCD4 CASP14 ID3 CHRNA1 STIM1 DNAJB9 RAN APLNR APOL3 TSPO IL22RA2 NNMT ADAM23 RNASEH2A UBE2C MAP2K7 DEFB118 TRA STIM2 HLA-DQA2 MAP3K10 ARID4A KCNJ3 ABL1 CELF2 INHA RNASE1 GRM5 CSGALNACT2 CTPS2 ITGB1 SPTBN2 MEF2C SKP2 GATAD2A SLC6A9 PDE2A EIF2B1 ELOVL5 STX3 MSH3 EPHX2 PRKAR2A TGFBR1 SLC6A6 CYP19A1 ADRA1B TPM2 HPRT1 FGG DPM3 CDK13 SYK ARID5A SERGEF HLA-DPB1 PIGF GTF2F2 TRIP6 PROS1 CDH13 ATP6AP1 MAD2L1 SORBS1 TAF1C NADK PIGS CHRM3 BPHL CLCN3 PDIA5 AP1B1 BLVRA CTSB HNRNPA1 HES1 SLC41A1 CAMK4 KCNAB1 CKAP5 IL6 OCRL HEY2 INHBA PIWIL4 POLR2K TEAD4 C2 DCTN5 SLC9A3 NRP2 CCL19 PIK3CD PRKAR2B C8B SNRPF HTR1A ERCC3 KIF15 RAC1 DDX20 ATP1B3 TLR7 SFN BLZF1 CREBZF TGFBR2 INPPL1 CREBBP EHMT1 STAB1 AS3MT PAFAH1B1 CYP26A1 PSMB2 EIF4A2 CEP43 PCF11 CDKN2B CCL3 TOMM34 CCL5 UGT2B10 MCM3AP RPL13A CYP2C9 SCN5A GOT1 SNAPC2 DMD APOD ART3 FURIN APCS GOT2 RNF139 DNM1 SLC22A12 TGOLN2 PFKM CSPG4 RNF144B CDH1 IL12RB2 PLA2G2E GNG5 CDC25B CYP11B2 DDAH1 AP2B1 CACNG2 EIF2B2 CDC26 PPP1CA PRKCA BAX CACNB3 KIF23 GSK3B ARHGAP28 ADAP1 MTMR14 MDK CAPN5 CDKN2D CDK2 VPS37A MARS2 CORT HLA-DRB1 TACR2 ATP5MC3 MID1IP1 LST1 CCR2 UBE2N GNA12 MT-ATP8 ABCC6 MAP2K6 CACNB1 MRC1 SSPN CCKBR CREB3L2 ITCH MSH5 CAV3 AP4E1 MCM7 ING5 ARHGDIB GYS1 PGLYRP3 CPLX1 ATP2B2 DCTD NBN KRAS ACER2 CHD1 TAB2 CYP2C18 OMD PSMB4 NUFIP1 BCKDHB TAF13 PPT1 POLR2E SYTL4 ANXA9 TREX1 ALG1 MED30 POLG2 HK2 LAMC1 ARHGEF11 PRIM1 ELF3 DBNL AP1S2 PYDC1 SERPINI1 BTG4 EFTUD2 HLA-DOB NUTF2 NUP43 RASA1 APC AGPAT1 YARS2 CKMT2 CSNK2A2 GRIN2A NDST1 RGS5 GALNT5 PICK1 XRCC4 CLDN16 E4F1 MED1 NPM2 CD82 GCLM PRMT2 BIRC3 ECT2 FGFR4 CIITA UNC119 NOTCH3 TRIO DPM2 SREBF1 HDAC1 ALDH9A1 IDI1 MAPK10 PIK3R6 FYB1 TAF5 PAG1 MMP8 GRM4 HEXB HAO2 GSTA3 COL6A3 CNKSR1 BMAL1 KCNJ14 BUB3 ATP2A1 ATF5 MEP1A AURKAIP1 PFKFB1 GMFB MAPKAP1 MTCH1 CACNG3 AKT1S1 TGFB2 CENPI GTF2H3 MAX USP39 MYOM1 NEFL MGLL SURF1 ALKBH1 UBE2D1 BRDT ABRA HYOU1 HSP90AB1 FUT9 ARSJ EGLN1 RPN1 TIE1 POLD3 HLA-DRA LCK YES1 EIF4G1 TNF LDHAL6A DTNBP1 COL4A2 LARGE1 DIS3 GRIN1 PAX4 FGF17 PSMB6 CACNB4 DYNLRB1 APOE PCSK9 YWHAB CD24 GNB5 DPH1 GTPBP4 PAK1 ABCG2 TOMM22 SDHA MAP3K13 IGF1R EPGN CXCL8 HSD17B3 FGFR3 CCL17 ATP1B1 SGSH MLST8 DDIT3 SNCAIP COL5A1 PSMB10 PTS EIF3F CCL13 PNN CSNK1E NUMB NDUFA13 DHX16 PSMB5 SUPT4H1 UROS ATP6V1F GNGT2 LRPAP1 SOCS5 CSF3R SLC38A3 INS FGD4 UMPS AP2M1 GZMB H3-3A ARF5 IL21 FDXR CHP2 PAICS KAT2A CPT1B SERPINE1 MGST1 UBB IL17F BBOX1 MYF6 GLI3 CTPS1 KL RPS6KB1 URI1 NAT2 ARFIP1 PLCG1 MYL2 GUCA1A CACNA1S PIGB CCND1 KPNA6 PSMA1 C5 NTNG2 ALS2 H2BC3 SLC1A3 PDE3B TP53BP1 TNNT1 DRD1 MAP3K1 H2BC14 FKBP1A EGF MCOLN1 CRKL FOXO4 XRCC5 AVPR2 KPNA2 GNB1 CRIPTO BFSP1 PABPC1 DERL1 LAMB2 KPNB1 HLA-DRB3 ELF1 TP63 CHRNA6 SMARCE1 KHSRP PSMB3 GLRX2 GAB1 F8 BCL2L11 POLE RAF1 DHX9 SPR APBA1 HDAC7 DNAJC7 GUCY2F POLR3H FASLG GLRA1 ARPC4 EPM2A MEPE PFKL HCLS1 KHDRBS1 PRKACA FOS PLA2G3 NFATC2 ATP2C2 MAP1S ATXN2 CLIP1 BMP6 SLC43A1 COL25A1 IL9 HSD11B1 INTS5 MAML1 KAT8 BUB1 MTMR7 CLU SLC29A1 ORAI1 ADPRH COL4A3 CDKN1B H2AC8 MAD2L2 SMPD3 RPL24 NELFE SERPINA6 B4GALT7 SMAD4 GLP1R ADIPOR1 IRAK3 PTPN12 GTF2E2 PDHA2 SMAD7 RB1 CREB1 ALG12 TGFB1 COL9A3 PRKACG EIF2B5 PROC HS3ST5 AKR1B10 ANKRA2 C4BPA ADAMTS5 ERBB4 ADCY8 SYNJ2 F7 RECQL NOD1 SDC1 CD28 IFNA13 F2 PARP1 PROX1 FOSL1 GNG13 EP300 GNAS HTRA1 GLI1 SOCS1 NDUFA6 CACNA2D2 SLC16A8 RBBP4 B4GALT4 CDKN1A SRF NCOR1 PSMA5 MYL6 RHEB FYN SLC40A1 ARHGEF2 NUP58 H2AC6 ELF4 VAPB B3GNT3 CA12 CFH PRG3 LAMP2 ARCN1 CTSC NCBP2 SGMS1 CHMP4A CFAP45 ASIC4 NLRP12 GALNT6 FGF4 DEFB107B PKLR AKT3 ORC6 PRKCB KIF1C CLDN11 CALCA PPARGC1A HUWE1 ABCB9 API5 SAG ERAP1 PIGU FZD5 GNPDA2 MAPK12 ARNT2 PCDHB14 INPP1 GHSR CLDN7 MALT1 HADHA ARL1 XIAP ATXN1 BTG2 ASB6 CBLB MAOA ARHGAP29 PACS1 CYP2C19 CDK7 MDFIC MYO3A MCM10 AMIGO2 FGR ANAPC5 FGF2 IFNK PSMB9 IL31RA HDAC8 GMPPA ADRA1D TPM4 MYH11 KIF1B IL2RA PPARG SET NUSAP1 GSTZ1 HRAS H2AC7 KCNJ12 WASF3 PPP5C ACVR1C LMNA NME6 CNOT9 ERBB3 GPD1 TIA1 RALGDS PRKAR1A DGKG DAXX DLC1 SLU7 IL18 MYO18A P2RY12 PURB EIF4G3 AGPAT5 CCL4 NTRK1 SOD1 SLC10A1 POLR2C TUBB1 ACTA1 EIF2S3 GLS RBKS PLBD1 RTN4 SDHC SRP9 SF1 TPMT ALDOB EMP1 LYVE1 SNAP29 IFNA21 CSF2RA AMDHD1 DOCK8 RASGRP2 GLI2 KCNF1 ERCC2 APOA1 CPA2 MAP3K5 TLR6 CRB3 SMS IFNA16 DNASE2 NECAP2 SUGT1 CD276 IDH3G DGKB CASP3 MYH2 RCC1 NRG1 SP3 ERCC6 GRB2 CDC42EP5 GSTA1 PTPRR E2F1 EREG GNG2 MYO1A PLA2G1B TP53 ADH5 LGALS4 ERBB2 AIF1 MAPK1 ZAP70 RARRES2 PYCARD MAP3K7 IP6K2 LCMT1 GALNT18 SPCS2 PSMA3 ARFRP1 IL2 TACR1 KCNJ10 PDPN CLOCK HMGA1 TRIM25 AQP2 CACNA2D3 MAP3K8 MAPK8 NLRC4 ST6GAL1 MGP GNA15 MRPS22 RNF7 TECR ZWINT NUP88 IDUA CERS6 IL4R EVL HLA-B CCDC88C GNG7 MUC20 PEG10 B4GALT1 SLC8A1 IPO9 IL12RB1 PLA2G2F MTIF3 BRCA1 GRM6 ROBO1 SRM MT-CO3 GNGT1 RAE1 GNAI2 VTI1A GLUD2 BRCA2 HDAC4 CTNND1 KCNK5 CEP250 PTK2B RASGRP1 SLC39A1 FBXW2 CFTR ACADS FGD2 ACTN2 EID1 GNAO1 PRDX3 CLIC4 ARFGAP2 SHC1 ATF4 BARD1 PMAIP1 CHRNA4 EIF4E BUD31 EDARADD GINS1 BNIP1 DDI2 ARHGEF10L CLDN6 AGRN NSD1 KLC2 TBL1X LDHAL6B CASP9 FABP4 NT5M XYLT1 SERPINF1 MAPK14 CDH9 POLD2 PAIP2B ATP2C1 CHST2 PDE6B NNT PITPNA GRB7 ANGPTL4 ARL2BP PPP2CA SOS1 FGF13 CACNA1C PNPLA8 CRTC1 MRPL42 TARS1 IKBKB GNAQ MYO6 ALPK3 ARPC3 CD4 HNRNPH3 RPL19 LTA KLKB1 PPP2R1A SMARCAL1 DNMT3A LYN BIRC5 BCL3 PIGH CENPO AGGF1 ATR ASGR1 CACNA1D HLA-DQB1 EFHC1 PSME2 SHROOM2 IMMT XRCC6 SYT1 SHH ELL2 CACNG4 TBK1 DHFR TPM1 CLASP1 SLC38A2 DPM1 COL10A1 SLC34A2 EIF3E EBI3 CLDN14 RELA RPS6KA5 MCTP1 SCG5 FGF3 CCND3 UBE2L3 HADH NAE1 TAP2 CHRM1 POLR2F CALM2 ALLC ITGB2 SPAM1 POLR2D RHOA MNAT1 KATNB1 TANK CDH24 BCL2L1 NUP50 ARSF AMIGO1 TLR8 RHOC CCR3 FHIT GUK1 IL5RA PTPRC RAD51 RPS6KA1 ETNK1 CETN1 BCL2A1 NR4A1 HTR3C VAMP2 CXCR4 FAF1 ATP6V1C1 SART1 CD74 TLN1 GUSB LEFTY1 VCAN CCND2 MAP3K4 MTX2 HERPUD1 CCL27 PSMA2 PI4KA TNXB STAT5B HCN4 GEMIN6 DDB2 ARHGDIG FMO1 FLCN COX5B C1QB ATP5PF PIK3R2 G6PC1 PAPSS2 DTX1 IL5 CTSO ARHGAP27 ARHGEF12 COL4A5 AKR1C2 AP2S1 TAF11 ALDH1L1 BCAN FBLN5 EFNA5 PYGB ANG CYB5A GABRB3 AQP1 HSPA9 PRKACB HS6ST1 CUL1 SCP2 IGFBP3 HS6ST2 RPS27A CHRNB4 PCK1 CYP2C8 FGF12 ARAF DUSP7 CEBPG IFNLR1 ROCK1 GAB2 KCNA2 COX6B2 STRADB PPP2R5D PDS5B RAD51D CDT1 BCL2 EHMT2 ATP1A2 ARFGAP3 POLD4 SH3BP5 BDKRB1 C3 RXRB SLC1A4 EPYC OPN1SW BMI1 TNFRSF1B PSMB7 THEM4 KDM4A POLR1G PIK3R1 CCL11 TUBB4B CROT ARL4D IFNA6 CTNS CDC27 STX1B SLC4A4 RANGAP1 DCLK1 SGK2 AIFM1 ADRB3 PPM1D KNG1 IRF3 CANX BACE2 KIFC3 KCNA10 GGCX ATP6V1D PIGV SLC6A2 CDC25C APOBEC3G GLA PDPK1 PF4 INO80 BST2 APOB KCNA1 DNER HRH2 MIOX RPA3 LPA ERRFI1 CSF2RB COX15 MX1 STAT3 EVC MYL12B IL7 ARID1A EXOSC7 CHML GABARAPL2 PMCH ENTPD8 ANGPTL1
